Paper: PMC6558113
Gene lists read by software from the paper's tables and supplementary files (Rummagene). Names were converted to human gene symbols, whatever the organism studied; row order is not kept.

Column: fpsyg-10-01306.nxml--CDMs-D
Caption: is also called the reliability of classifications (Cui et al., 2012). As shown in **Table 5**  The reliability and validity of the CDMs-DTest score of CDMs-DScreening assessmentsC1C2C3C4C5C6C7C8C9C10
Genes (8): C12orf57 C2 C3 C4A C5 C6 C7 C9
